Paper: PMC9292710
Gene lists read by software from the paper's tables and supplementary files (Rummagene). Names were converted to human gene symbols, whatever the organism studied; row order is not kept.

Column: JTH-19-2884-s003.docx-0-Genes
Caption: probands with significant ISTH‐BAT scores. Additional variants associated with MTP are listed in Table **S2**  Table S2  Click here for additional data file
Genes (25): DIAPH1, SRC, GALE, STIM1, SLFN14, TUBB1, TPM4, GP1BB, ORAI1, ABCG5, ACTN1, ITGB3, FLNA, ITGA2B, TRPM7, GP9, GP1BA, GNE, NBEAL2, GFI1B, CDC42, ABCG8, PRKACG, MYH9, MPIG6B

Column: JTH-19-2884-s004.docx-0-Tier1-and_2_genes_with_an_identified_causal_variant
Caption: 58% had macrothrombocytopenia [MT]. A causal variant was identified in 50 patients (49%; Table **S1**)  Table S1  Click here for additional data file
Genes (18): RUNX1, IKZF5, FLII, WAS, NBEAL2, VWF, C3AR1, TPO, GATA1, GP9, GP1BA, ETV6, TUBB1, ANKRD26, ACTN1, MYH9, GP1BB, GFI1B
